Paper: PMC12547951
Source: Rummagene, which extracts columns of genes from supplementary tables. Genes are given as human symbols even where the study used another organism, and not in the table's order.

Column: main.nxml-Table_2-Gene
Genes (6): IL6 MYD88 SIGIRR TJP1 TLR4 TRAF6
